Source: Rummagene, which extracts columns of genes from supplementary tables. Genes are given as human symbols even where the study used another organism, and not in the table's order.

Genes (11): BMP15, FIGLA, FOXL2, FSHR, GDF9, MCM8, NOBOX, NR5A1, PATL2, SOHLH1, TUBB8
Column: v1.xml-Table_4-Genes

Paper: PMC13665288
